Paper: PMC13753571
Source: Rummagene, which extracts columns of genes from supplementary tables. Genes are given as human symbols even where the study used another organism, and not in the table's order.

Column: v1.xml-Table_1-Isoform
Genes (5): PLIN1, PLIN2, PLIN3, PLIN4, PLIN5
